Paper: PMC2830384
Source: Rummagene, which extracts columns of genes from supplementary tables. Genes are given as human symbols even where the study used another organism, and not in the table's order.

Column: v1.xml-Table-Gene
Genes (7): CLEC16A, CD58, TYK2, METTL1, TNFRSF1A, IRF8, CD6
